Source: Rummagene, which extracts columns of genes from supplementary tables. Genes are given as human symbols even where the study used another organism, and not in the table's order.

Genes (67): AEBP2, ASCL1, ASH2L, BARX2, BCL6, BMAL2, CEBPA, CEBPB, CRAMP1, DACH2, DNMT1, E2F2, EHF, ELK3, ERF, ESRRB, FOXA2, GTF2I, HES6, HOXD3, HOXD4, HOXD8, HSF2, INSM1, KCNIP3, LMX1B, MECP2, MEIS2, MTA1, MYB, MYT1, NFATC2, NFE2L2, NFIC, NOC4L, NR0B2, OLIG3, ONECUT2, PAX9, PBRM1, PCBP4, PPP1R13L, PROX1, RCOR2, RERE, RFX3, RREB1, RUNX1, RUNX1T1, SIX1, SMARCB1, SNAI3, SOX1, SOX11, SOX5, SOX9, TBX3, TCF3, TFDP1, TGIF1, TOX, TRPS1, UTF1, VDR, ZFHX2, ZIC2, ZIC5
Column: 43018_2024_838_MOESM3_ESM.xlsx-Supp_Table_8-Gene_human

Paper: PMC11584404
